Paper: PMC7993264
Gene lists read by software from the paper's tables and supplementary files (Rummagene). Names were converted to human gene symbols, whatever the organism studied; row order is not kept.

Column: CTS-14-437-s003.docx-0-Gene
Caption: panels on the QuantStudio 12K Flex system (Applied Biosystems, Foster City, CA, USA). Table **S1**  Table S1  Click here for additional data file
Genes (9): CYP3A4, CYP1A2, SLCO1B1, CYP2C19, CYP3A5, VKORC1, CYP2C9, CYP2D6, CYP2B6
